Paper: PMC9274133
Gene lists read by software from the paper's tables and supplementary files (Rummagene). Names were converted to human gene symbols, whatever the organism studied; row order is not kept.

Column: Table1.DOCX-0-IL-11_vs_Control
Caption: Click here for additional data file
Genes (99): CREG1, CRISPLD2, PIEZO1, ZNF83, CXCL8, WARS2, CASQ1, LIMA1, SH3BP4, ZNF486, PSG7, L1TD1, TLE6, ANKRD1, CFLAR, ZNF738, DPRX, GFOD1, ACIN1, MCM8, ITGA2, LY6G6C, CRYBG2, NPFFR2, ZHX2, SLC16A2, GPX3, ANGPTL4, NXF1, CPA4, FOS, KRT80, CHURC1, GTPBP4, RAB3B, HLA-DMA, TBC1D3G, WDR18, B3GNT3, IFI44L, GRAMD2B, WLS, TUBB3, TRIM4, CXCR6, RGS2, UBASH3B, DOCK5, CMYA5, H4C14, RASEF, WDR6, TBC1D3I, IL10, CAMK2N1, XAGE1A, DAPK3, IL4R, GPNMB, STC2, GADD45B, ZNF827, STAT4, FLNC, SLC20A2, MIX23, CLIP2, TMEM106A, GM2A, ABRAXAS1, DRC9, CENPT, CCN1, ZNF682, TMEM40, ATG9B, JUN, TRIP10, SLC25A34, PDK4, ACOX3, SEMA3B, CRH, VAMP5, DUSP14, LMCD1, MAP6D1, NUAK2, HK2, SDC4, TAP1, COX7B2, EGR1, TRIML2, NAPRT, SIRAL2, RBM14, SNAPC4, GAPDH

Column: Table1.DOCX-0-IL-11_vs_Control_2
Caption: Click here for additional data file
Genes (108): CGB5, NRP1, RPS4Y2, KDM5D, TTC39C, HLF, GH1, DPYSL2, MFSD1, MAN1A2, BSCL2, EPN3, LCP1, ANO1, GABRB1, RPS4Y1, MCUB, SCNN1A, SOWAHC, BCL2, CGB1, BBS2, GSDME, DOCK11, IFIH1, TMC4, MTIF2, GKN1, TMED10, SAMM50, MYLIP, PRG2, SGCE, CSPP1, TMEM140, PSG1, WNT7A, FRZB, SLC19A3, RPL37A, PRCP, PAPPA, XDH, GSTA4, CSHL1, HBA2, CGB8, TGFBI, PON2, TREML2, CHSY1, NHERF1, P3H2, EIF1AY, TFCP2L1, NUCB1, NUDT7, SKAP2, SNAP23, SLC39A8, SERPINE2, SEC23B, GPD1L, GSTT1, SLC43A2, ANO2, QDPR, TBC1D9, RPL14, MARCKS, SLC52A1, ZSWIM7, PDGFRL, HMGB2, MAGEA4, HSPA1B, UBE2F, LDHB, ENOSF1, HPCAL1, GPC3, MLLT1, MCM6, DNAJC27, UCK2, LAIR2, FSTL3, PKIB, RPL7, LHB, RRAGD, SUSD2, SIAH1, SLC40A1, DNLZ, NDRG2, SLC2A3, RPRD2, SLC16A3, ALDH9A1, FASN, HBG1, DNAJC15, RNFT2, HBG2, GLDC, ARMCX2, H4C3

Column: Table1.DOCX-0-IL-6_vs_Control
Caption: Click here for additional data file
Genes (81): CXCL8, TUBB3, NAPRT, L1TD1, IFI44L, BTG2, S100A9, CRH, WLS, ANKRD1, STAT4, SLIT2, GTPBP4, DRC9, GM2A, SPINK1, TAP1, TRIP10, TGFB2, SLC44A3, GPX3, H4C14, RAB3B, SIRAL2, HLA-DMA, NPFFR2, GADD45A, COX7B2, RRP15, HK2, ATG9B, KRT17, CCN1, IL4R, KRT80, JUN, RAD21, STAT3, RGS2, STC2, EGR1, CAMK2N1, SDC4, XAGE1A, TRIM4, SNAPC4, ZHX2, GFOD1, B3GNT3, CHURC1, P2RY6, HPGD, VAMP5, LDHA, SLC16A2, NUAK2, WDR18, CRISPLD2, UPP1, CXCR6, PSG7, LIMA1, CDKN2AIP, CREG1, PDK4, RARRES1, FOS, ZNF83, VTCN1, DUSP14, SH3BP4, LMCD1, LRP11, RASEF, ITGA2, UBASH3B, MIX23, ANXA3, CGA, NFKBIZ, GRAMD2B

Column: Table1.DOCX-0-IL-6_vs_Control_2
Caption: Click here for additional data file
Genes (108): TREML2, DECR1, SCNN1A, SLC40A1, DOCK11, JAM3, RPL37A, TFCP2L1, RPL14, FHDC1, RPL7, SLC19A3, CSH2, DPYSL2, ZBED1, NDRG2, EIF1AY, GKN1, TMC4, SAMM50, SLC16A3, MYLIP, HSPA1B, ANO1, AIF1L, MFSD1, TGFBI, KDM5D, RPS4Y2, SLC25A5, SERPINE2, QDPR, GSTA4, LDHB, CHSY1, GPD1L, GHR, H4C3, WIPI1, WNT7A, LSM2, GLDC, SUSD2, SLC2A3, TTC39C, GSDME, PAPPA, NHERF1, ARMCX2, SLC52A1, GPC3, CGB5, BSCL2, HMGB2, RNFT2, HLF, FSTL3, MAN1A2, HLA-G, ENOSF1, SLC7A4, CSHL1, NUDT7, PRG2, MCM6, LAIR2, HPCAL1, MAGEA4, CGB8, GSTT1, ALDH9A1, POGLUT3, RPS28, EML2, P3H2, MLLT1, RPL8, MBOAT7, HBG2, RPS4Y1, XDH, PRCP, LCP1, GH1, BLVRA, HMOX1, HBG1, CGB1, PIR, CSH1, CGB7, PSG1, FRZB, CPNE3, GABRB1, SLC43A2, TJP3, LHB, UCK2, ZSWIM7, DNLZ, HTRA1, CSGALNACT1, RRAGD, MCUB, NUCB1, CHCHD10, ITFG2

Column: Table1.DOCX-0-IL-11_IL-6_vs_Control
Caption: Click here for additional data file
Genes (100): PDK4, SPNS2, STC2, UBASH3B, JUN, CDH5, H4C14, CRH, SIRAL2, SEMA3B, RASEF, GPNMB, DRC9, MAP3K6, PACC1, MYC, STAT3, SH3BP4, TBC1D3G, FAM25A, HK2, GADD45A, CNN3, S100A9, RND3, TMEM40, CXCL8, ANXA3, NUAK2, CREG1, CXCR6, ZNF83, BCAR3, DUSP10, COX7B2, EGR1, SLC20A2, SLC16A2, ZHX2, BTG2, WLS, CASQ1, UGCG, GPX3, CAMK2N1, TAP1, RRP15, RAB3B, CDKN2AIP, HPGD, TBC1D3I, RGS2, AGPAT5, HLA-DMA, VAMP5, CRISPLD2, L1TD1, GRAMD2B, KRT17, WDR18, SPINK1, ANKRD1, VTCN1, LMCD1, GADD45B, CCN1, PSG7, TRIP10, DDIT4, ATG9B, FOS, NFKBIZ, DUSP14, STAT4, B3GNT3, CEBPD, IL4R, SDC4, ZCCHC8, KRT80, NPFFR2, MAP6D1, BCL6, XAGE1A, TRIM4, GFOD1, GTPBP4, TGFB2, LDHA, LOXL4, FLNC, CFLAR, SNAPC4, RAD21, TUBB3, LRP11, OSGIN1, TNFRSF1B, RARRES1, ITGA2

Column: Table1.DOCX-0-IL-11_IL-6_vs_Control_2
Caption: Click here for additional data file
Genes (107): QDPR, MCM6, MLLT1, RPS28, WNT7A, NPC2, SLC40A1, SUSD2, ISG15, GH1, HTRA1, HERC5, EPSTI1, IFIT1, PRCP, MCUB, FRZB, HSPA1B, ANKRD6, RPS4Y1, UBE2F, CSH1, NHERF1, CDO1, UCK2, TREML2, GPD1L, CGB7, SLC7A4, RPL8, SLC2A3, LHB, NUDT7, MX1, ZBED1, HPCAL1, LCP1, HMGB2, BSCL2, KDM5D, IFIT3, SERPINE2, LDHB, CSH2, RPL13A, SMPDL3A, POMGNT1, EIF1AY, HBG1, ATP6V0E2, CSGALNACT1, GSDME, HBG2, SLC16A3, FANCE, RNFT2, RRAGD, IFIH1, LAMB1, BCL2, CHCHD10, CGB8, IFI27, ZSWIM7, DPYSL2, GSTA4, CGB5, LY6E, TIMP1, MFSD1, SAMM50, GHR, LAIR2, GPC3, RPL14, MAGEA4, PRG2, PIR, TMED10, SLC19A3, CGB1, PPIL3, EPHB4, RPL7A, DNLZ, H4C3, GKN1, BLVRA, NDRG2, P3H2, TFCP2L1, TGFBI, GADD45G, ADHFE1, SLC52A1, FSTL3, HLF, PSG1, RPL37A, FASN, XDH, RPS4Y2, DECR1, CSHL1, HLA-G, GSTT1, GLDC
